Gene lists read by software from the paper's tables and supplementary files (Rummagene). Names were converted to human gene symbols, whatever the organism studied; row order is not kept.

Genes (1850): AASDHPPT, AATF, ABCB10, ABCD3, ABHD12, ABHD3, ABI2, ACAD9, ACADM, ACBD6, ACP1, ACSF3, ACTL6A, ACYP1, ADAM22, ADAMTS6, ADCY1, ADCY3, ADD2, ADGRB2, ADGRL1, ADNP, AFF3, AFG2A, AGAP1, AGAP3, AGBL3, AGMO, AGO2, AGPAT3, AGPAT5, AHCTF1, AHI1, AIDA, AKAP11, AKIRIN2, AKR1A1, AKT1, ALDH7A1, ALG6, ALG8, ALKBH5, ALMS1, AMOTL1, AMPH, ANAPC1, ANAPC11, ANAPC7, ANKLE2, ANKRD36, ANKRD36B, ANKRD36C, ANLN, ANP32A, ANP32B, ANP32E, AP1M1, AP2A1, AP3B2, AP3M2, APAF1, APLF, APOLD1, APOO, ARAP3, ARC, ARHGAP11A, ARHGAP11B, ARHGAP20, ARHGAP35, ARHGEF2, ARHGEF28, ARHGEF40, ARID1A, ARID1B, ARID2, ARL4A, ARL6IP1, ARL6IP6, ARMC1, ARPP19, ARSB, ASAP2, ASB18, ASF1B, ASH2L, ASPM, ASPN, ASRGL1, ASXL3, ATAD2, ATAD5, ATF7IP, ATG12, ATG16L2, ATIC, ATL2, ATP5F1D, ATP5MF, ATP6V0A2, ATP6V0E2, ATP6V1F, ATPSCKMT, ATR, ATXN10, AURKB, AUTS2, B3GLCT, BAG5, BARD1, BAZ1A, BAZ1B, BCAT1, BCL11A, BCL7C, BCR, BEST3, BIRC5, BLM, BLMH, BLTP3A, BMAL2, BOD1, BORA, BRAT1, BRCA1, BRCA2, BRCC3, BRD1, BRD4, BRD7, BRD8, BRF1, BRIP1, BRMS1L, BTBD2, BTBD3, BTG3, BUB1, BUB1B, BUB3, BZW1, C16orf95, C18orf54, C1orf159, C1orf35, C21orf58, C2CD3, C2orf69, C3orf38, C3orf70, C5orf22, C5orf24, C5orf34, CACYBP, CAD, CALM1, CALU, CAMK2A, CAMK2B, CAPN15, CARD8, CARHSP1, CARS2, CASP2, CASP8AP2, CAV3, CBFB, CBX1, CBX3, CBX5, CBX6, CCDC102B, CCDC138, CCDC14, CCDC148, CCDC15, CCDC150, CCDC171, CCDC18, CCDC34, CCDC77, CCDC82, CCDC93, CCM2, CCNB1, CCND2, CCNE2, CCNF, CCP110, CCSAP, CCT4, CCT5, CCT6A, CCT8, CD320, CDC23, CDC25B, CDC25C, CDC27, CDC42EP4, CDC45, CDC5L, CDC6, CDC7, CDCA2, CDCA4, CDCA5, CDCA7, CDCA7L, CDCA8, CDIN1, CDK1, CDK10, CDK11B, CDK2AP1, CDK5RAP2, CDK6, CDKAL1, CEBPG, CECR2, CENPC, CENPE, CENPF, CENPH, CENPI, CENPK, CENPM, CENPO, CENPP, CENPQ, CENPU, CEP112, CEP120, CEP128, CEP135, CEP152, CEP162, CEP192, CEP250, CEP295, CEP41, CEP44, CEP57, CEP57L1, CEP70, CEP78, CEP83, CEP89, CEP97, CERS6, CFDP1, CFL1, CGGBP1, CHAF1A, CHAMP1, CHCHD2, CHCHD3, CHCHD6, CHD1, CHD7, CHEK1, CHEK2, CHERP, CHLSN, CHN1, CHST9, CHSY3, CHTF18, CIP2A, CISD2, CIT, CKAP2, CKAP2L, CKAP5, CKB, CLASP1, CLCC1, CLEC2D, CLIP2, CLNS1A, CLOCK, CLPTM1L, CLSPN, CMAS, CMC2, CMPK1, CMTM6, CNIH1, CNIH4, CNOT1, CNOT10, CNOT6, CNOT6L, CNOT9, CNTLN, CNTRL, COA1, COBLL1, COMMD4, CORO1C, COX17, COX19, COX4I1, COX5A, COX6A1, COX6B1, COXFA4, CPAP, CPNE2, CPNE4, CPSF2, CPSF3, CPSF6, CPSF7, CPXM1, CREB5, CRLF3, CSE1L, CSMD1, CSNK1G2, CSTF3, CTCF, CTDSPL2, CTNNAL1, CTPS1, CTPS2, CUL1, CUX1, CWF19L2, CXXC4, CYCS, CYREN, DAP, DAZAP1, DBF4, DBF4B, DBI, DCAF15, DCAF16, DCAF17, DCAF7, DCBLD1, DCLRE1C, DCP2, DCUN1D2, DDB2, DDIAS, DDX1, DDX11, DDX23, DDX39A, DDX42, DDX55, DDX56, DEGS1, DEK, DENND4B, DENR, DEPDC1, DEPDC1B, DERA, DESI2, DFFA, DGCR2, DGCR8, DGKH, DGKZ, DHFR, DHRSX, DHX15, DHX35, DHX9, DIAPH1, DIAPH3, DIP2A, DIPK2A, DIS3L, DISC1, DKC1, DLGAP5, DLST, DNA2, DNAAF5, DNAH14, DNAJA3, DNAJC21, DNAJC8, DNAJC9, DNMT1, DONSON, DOT1L, DPF1, DPP6, DPP9, DPY19L4, DPYSL5, DR1, DRAXIN, DRC8, DROSHA, DSEL, DSN1, DTL, DTNB, DTYMK, DUSP10, DUSP12, DUT, DYNC1LI1, DYNC1LI2, DYNLL2, DYRK1A, DYRK4, DZIP1L, E2F1, E2F3, E2F6, E2F7, EBF4, ECI1, ECM2, ECT2, EED, EEF1B2, EEF1D, EEFSEC, EEIG2, EFCAB7, EFL1, EFNA5, EGFR, EHMT2, EID1, EIF1AX, EIF2AK1, EIF2AK2, EIF2S1, EIF3M, EIF4ENIF1, EIF5B, ELAVL1, ELK4, ELOC, ELOVL2, EMC3, EMC8, EMILIN3, EML1, EML4, EMSY, ENC1, ENOPH1, ENTREP2, EP400, EPB41L2, EPHA4, EPHB2, EPM2A, EPM2AIP1, EPN2, EPS8, ERCC3, ERCC8, ERGIC2, ERH, ERI1, ERI2, ERLIN1, ESCO2, ESPL1, ESR2, ETV1, ETV5, EVC2, EVL, EXO1, EXOC5, EXOC6, EXOG, EXOSC6, EXOSC8, EXOSC9, EYA2, EZH2, F2R, FAF1, FAM111A, FAM111B, FAM120C, FAM149B1, FAM161A, FAM181B, FAM193A, FAM20B, FAM76B, FANCA, FANCB, FANCC, FANCD2, FANCD2OS, FANCI, FANCL, FANCM, FAR1, FAR2, FARP1, FARS2, FARSB, FAT3, FAU, FAXC, FBF1, FBLN7, FBXL5, FBXO17, FBXO22, FBXO34, FBXO4, FBXO43, FBXO5, FCHSD2, FDPS, FHOD3, FIGNL1, FIRRM, FKBP3, FKBP5, FLVCR1, FMNL3, FNBP1L, FNDC3A, FNIP2, FOXK2, FOXM1, FOXRED1, FREM2, FSCN1, FUCA2, FUS, FXR1, FXYD6, FZR1, G2E3, G3BP1, GABPA, GABPB1, GABRE, GALR1, GANAB, GARIN1A, GART, GAS1, GAS2L3, GATAD2A, GATAD2B, GEN1, GFM2, GGA2, GGH, GID8, GIGYF1, GINS1, GINS2, GINS4, GJC1, GLCCI1, GLI2, GLI3, GLMN, GLO1, GLRA2, GLRB, GMCL1, GMDS, GMNN, GMPS, GNA11, GNB4, GNB5, GNG4, GNL1, GORASP2, GPAA1, GPATCH11, GPBP1, GPD2, GPHN, GPR137C, GPR156, GPR176, GPR180, GPSM2, GPX4, GRB10, GRIA3, GRIK2, GRIK3, GRK3, GRM8, GSE1, GSTCD, GSTP1, GTF2A1, GTF2H2, GTF3C3, GTPBP2, GTSE1, GUSB, GVQW3, GXYLT1, H1-10, H1-3, H2AX, H2AZ1, H2AZ2, H3-3A, H4C3, HACD2, HACD3, HACE1, HADH, HAT1, HAUS1, HAUS3, HAUS5, HAUS6, HAUS8, HDAC2, HDAC4, HDGF, HDGFL2, HDGFL3, HDIP1, HELLS, HERC2, HERC5, HHIP, HILPDA, HINT1, HIP1, HIVEP3, HJURP, HLTF, HMGB1, HMGB2, HMGN1, HMGN2, HMGN4, HMGXB4, HNRNPA0, HNRNPA1, HNRNPA2B1, HNRNPA3, HNRNPAB, HNRNPD, HNRNPF, HNRNPH1, HNRNPL, HNRNPLL, HNRNPM, HNRNPR, HNRNPU, HNRNPUL1, HOXD10, HOXD11, HOXD3, HP1BP3, HPF1, HPRT1, HS3ST5, HS6ST2, HSF2, HSP90AA1, HSPA13, HSPA4L, HSPA8, HSPBAP1, HUNK, ICA1L, IER5, IFI27L1, IFI44, IFT122, IFT25, IGF2BP2, IGF2BP3, IGFBP2, IKBIP, ILDR2, ILF2, ILF3, ILKAP, IMMP1L, IMMT, IMPDH1, INCENP, ING3, ING5, INKA2, INSR, INSYN2A, INTS1, INTS12, INTS7, IPO11, IPO5, IPO7, IPO9, IQCB1, IQGAP2, IQGAP3, ITGB1BP1, ITGB3BP, IVNS1ABP, JADE1, JADE3, JPH1, JPT1, JTB, KANK2, KAT6A, KAT7, KATNAL1, KBTBD2, KCMF1, KCNK10, KCNMB3, KCNT2, KCTD13, KDM1A, KDM2B, KHDC1, KHDC4, KHDRBS1, KHSRP, KIAA0586, KIAA1328, KIAA1549, KIAA1549L, KIAA1586, KIF11, KIF14, KIF15, KIF18A, KIF18B, KIF20B, KIF21A, KIF22, KIF23, KIF24, KIF2C, KIF4A, KIF7, KIFC1, KITLG, KLF12, KLHDC4, KLHL22, KLHL4, KLHL42, KLHL8, KMT2B, KMT5A, KMT5C, KNL1, KNOP1, KNSTRN, KNTC1, KPNA2, KPNB1, L2HGDH, LAMA1, LARGE1, LARP1B, LAS1L, LBR, LCLAT1, LCORL, LDLRAD3, LEF1, LETM1, LETMD1, LHFPL4, LIG1, LIN52, LIN54, LIN9, LINC02798, LMBRD2, LMNB1, LMNB2, LMO4, LNPK, LPIN2, LRCH1, LRP5, LRP8, LRR1, LRRC4, LRRC40, LRRC41, LRRC58, LRRC75A, LRRCC1, LSM12, LSM4, LSM5, LSM6, LSM7, LSM8, LYPD6, LYPLA1, MACROD1, MACROH2A1, MAGEF1, MAGI1, MAGI3, MAGOHB, MALSU1, MANEA, MAP2, MAP2K2, MAP3K1, MAP3K20, MAP3K3, MAPK1IP1L, MAPK9, MARCKS, MARCKSL1, MARF1, MARK1, MAST2, MASTL, MAZ, MBD3, MBD4, MBIP, MBNL3, MCC, MCM10, MCM3, MCM4, MCM5, MCM6, MCM7, MCM8, MCM9, MCMBP, MCOLN1, MCPH1, MCUB, MCUR1, MDC1, MDFIC, MDH1, MECOM, MED1, MED12L, MED21, MED24, MED25, MED4, MEIS1, MELK, MEOX2, MESD, METAP1, METRN, METTL15, METTL2A, METTL2B, METTL4, MEX3C, MFSD11, MFSD6, MGAT5B, MGME1, MIB1, MICAL3, MID1, MIER2, MIPEP, MIS18BP1, MKI67, MLEC, MLH1, MLLT6, MMS22L, MNS1, MORC4, MOSMO, MOV10, MPDU1, MPHOSPH9, MRE11, MRPL39, MRPL57, MRPS11, MRPS27, MSANTD2, MSH2, MSH6, MSI2, MTA1, MTBP, MTCL2, MTF2, MTHFD1, MTR, MTRF1L, MTRFR, MXD3, MYBL1, MYBL2, MYH10, MYO19, MYO5C, MZT1, MZT2A, MZT2B, N4BP2, NAA16, NAA38, NAA50, NAALAD2, NAB1, NADK, NAE1, NAGK, NAP1L1, NAP1L4, NAPEPLD, NARS2, NASP, NAV2, NBPF1, NCAM1, NCAPD2, NCAPD3, NCAPG, NCAPG2, NCAPH, NCBP3, NDC1, NDC80, NDE1, NDUFA11, NDUFA13, NDUFAB1, NDUFAF6, NDUFAF8, NDUFB1, NDUFB7, NDUFS3, NDUFS6, NDUFV1, NECTIN3, NEDD1, NEDD4, NEIL3, NELFCD, NELL2, NEMP1, NES, NETO2, NEURL1B, NF2, NFATC2IP, NFATC3, NFIC, NFIX, NFRKB, NFYB, NHLRC2, NHLRC3, NHSL1, NIN, NIPA2, NLGN3, NLGN4Y, NNT, NOM1, NONO, NOP56, NOSTRIN, NOTCH2NLA, NOTCH3, NOX4, NPAT, NPHP4, NPM1, NPNT, NPTXR, NR2C2, NR3C1, NSD2, NSD3, NSL1, NSMCE2, NSUN6, NSUN7, NT5C3A, NUCB2, NUCKS1, NUCLEOLIN, NUDC, NUDCD1, NUDCD2, NUDT21, NUF2, NUFIP1, NUMA1, NUP107, NUP153, NUP155, NUP160, NUP188, NUP205, NUP210, NUP210L, NUP35, NUP37, NUP43, NUP50, NUP54, NUP58, NUP62, NUP85, NUP88, NUP93, NUP98, NVL, OBI1, ODC1, ODF2, OGG1, OGN, OIP5, OLA1, OLIG1, OMD, ORC3, ORC5, ORC6, OSBP2, OSBPL10, OTULIN, OVOL2, OXCT1, OXTR, P4HB, PA2G4, PABIR2, PABIR3, PABPC1L, PABPC4, PACSIN2, PAFAH1B3, PAICS, PAK4, PALM2AKAP2, PALS2, PARP1, PARP2, PARP4, PARPBP, PAXIP1, PAXX, PBK, PBX3, PCBD2, PCDH10, PCDH17, PCDH19, PCID2, PCLAF, PCMT1, PCNA, PCNT, PDAP1, PDCD5, PDGFD, PDS5A, PDS5B, PDSS2, PELP1, PEX26, PGBD1, PGBD5, PGD, PGP, PGRMC1, PHACTR4, PHAX, PHF10, PHF12, PHF14, PHF19, PHF2, PHF6, PHIP, PHRF1, PHTF1, PHTF2, PI4K2B, PIGK, PIGU, PIGX, PIK3R1, PIK3R4, PILRB, PIN1, PIN4, PIP5K1C, PIR, PITHD1, PITPNB, PKN1, PKP4, PLCL2, PLCXD1, PLEKHA8, PLEKHG2, PLK4, PM20D2, PMFBP1, PMS1, PNKD, PNMA2, PNN, PNRC2, POC5, POFUT1, POGLUT3, POLA1, POLD2, POLD3, POLDIP3, POLE, POLE2, POLG, POLH, POLQ, POLR2D, POMT2, POT1, POU2F1, POU3F2, POU3F3, PPAT, PPHLN1, PPIA, PPIG, PPIH, PPM1D, PPM1E, PPM1G, PPP1R12C, PPP1R8, PPP2R3B, PPP2R3C, PPP2R5C, PPP2R5E, PPP5C, PPP6R3, PRC1, PRCP, PRDM5, PRDX2, PRELID2, PRH1, PRICKLE1, PRIM1, PRIM2, PRIMPOL, PRKACA, PRKCE, PRKCSH, PRKD2, PRKD3, PRKDC, PRMT1, PRPSAP1, PRR11, PRR12, PRR3, PRR5L, PRTFDC1, PSIP1, PSMA7, PSMB1, PSMB5, PSMC1, PSMC3, PSMC5, PSMD1, PSMD14, PSMD2, PSMD8, PSMG3, PSPC1, PTBP1, PTDSS1, PTGES3, PTGFRN, PTGR3, PTK7, PTMA, PTMS, PTN, PTOV1, PTPRN2, PUDP, PUM2, PURB, PUS7, PXYLP1, PYGO1, QSER1, QTMAN, R3HDM1, RAB39A, RAB4A, RABL6, RACGAP1, RAD18, RAD21, RAD23A, RAD51, RAD51AP1, RAD51B, RAD51C, RAD54B, RAD54L, RAI1, RALY, RALYL, RAN, RANBP1, RANBP3, RANBP9, RANGAP1, RAPGEF4, RAPGEF5, RARRES2, RASSF2, RB1, RBBP4, RBBP5, RBBP7, RBBP8, RBFA, RBL1, RBM10, RBM12B, RBM14, RBM15, RBM28, RBM4, RBM8A, RBMX, RBX1, RCBTB2, RCC2, RCOR1, RECQL, REEP3, REV1, REXO5, RFC1, RFC2, RFC3, RFC4, RFC5, RFWD3, RFXAP, RGS22, RHBDD3, RHBDL3, RHEB, RIF1, RIMBP2, RMDN3, RMI1, RNASEH2B, RNASEH2C, RNF121, RNF126, RNF138, RNF144A, RNF168, RNF180, RNF34, RNF4, RNFT2, RNGTT, RNPS1, RPA1, RPA2, RPA3, RPE, RPGRIP1L, RPH3A, RPL13A, RPL14, RPL15, RPL18, RPL18A, RPL21, RPL23A, RPL26, RPL28, RPL36, RPL37A, RPL39, RPL4, RPL8, RPLP0, RPLP2, RPN2, RPRD1B, RPS11, RPS12, RPS13, RPS15, RPS16, RPS19, RPS20, RPS21, RPS23, RPS26, RPS29, RPS3A, RPS5, RPSA, RRM1, RRM2, RRP1B, RRP7A, RSBN1, RSRC1, RTKN2, RTRAF, RTTN, RWDD4, S100PBP, SAAL1, SACS, SAE1, SAFB, SALL1, SALL3, SANBR, SAP130, SART3, SASS6, SAXO6, SCAF1, SCAF4, SCAMP4, SCAPER, SCARA3, SCCPDH, SCG5, SCLT1, SCMH1, SCML2, SDC3, SDHAF3, SDK1, SEC61G, SELENOI, SEMA5A, SEMA6D, SENP1, SEPTIN10, SEPTIN11, SERBP1, SESTD1, SET, SETBP1, SETD3, SETD6, SEZ6L, SF3A2, SF3B2, SF3B3, SFI1, SFXN1, SGCB, SGO1, SGO2, SGTA, SH3KBP1, SHCBP1, SHOX2, SHROOM2, SIMC1, SIN3A, SINHCAF, SIPA1L2, SIPA1L3, SKA2, SKA3, SKP2, SLBP, SLC12A2, SLC16A4, SLC20A1, SLC24A3, SLC25A17, SLC25A3, SLC25A40, SLC30A6, SLC35E3, SLC36A4, SLC39A6, SLC39A9, SLC4A8, SLC5A3, SLC7A1, SLC8A1, SLC9D1, SLF1, SLF2, SMAD2, SMAD5, SMARCA4, SMARCC2, SMARCE1, SMC1A, SMC2, SMC3, SMC4, SMC6, SMCHD1, SMG9, SMIM10L1, SMIM13, SMIM3, SMO, SMOC1, SMPD4, SMYD4, SNRNP200, SNRNP40, SNRPA, SNRPB, SNRPD1, SNRPE, SNRPF, SNRPG, SNX16, SNX24, SNX5, SOBP, SOCS2, SOCS4, SOD1, SORCS1, SOX11, SOX2, SOX4, SP3, SP4, SPATA33, SPATS2, SPC24, SPC25, SPCS3, SPDL1, SPIDR, SPSB4, SPTBN2, SRBD1, SREK1IP1, SRFBP1, SRGAP2, SRGAP2B, SRGAP2C, SRP9, SRPK1, SRPX, SRRT, SRSF1, SRSF10, SRSF12, SRSF2, SRSF3, SRSF4, SRSF7, SRSF9, SS18L1, SS18L2, SSB, SSH2, SSRP1, SSX2IP, ST13, ST3GAL4, ST8SIA5, STAC, STAG1, STAG2, STARD7, STARD9, STIL, STIM2, STK11, STK24, STK35, STK39, STK4, STMN1, STRADA, STRIP2, STRN, STT3A, STT3B, SUB1, SUCLA2, SUGP1, SUGP2, SUMO2, SUN2, SUPT16H, SUZ12, SV2A, SYNC, SYNCRIP, SYNE2, SYPL1, SZRD1, TACC3, TACR1, TADA2A, TAF15, TAF1B, TAF4, TAOK2, TBC1D2B, TBC1D31, TBC1D4, TBCCD1, TBCD, TBL1XR1, TBP, TCEA1, TCERG1, TCF12, TCF19, TCF20, TCF3, TCP1, TDP1, TENM1, TENM3, TENT4A, TEX30, TEX9, TFB1M, TFDP1, TGS1, THAP12, THAP5, THOC1, THOP1, THSD4, THUMPD2, TIAM1, TIAM2, TICRR, TIGD7, TIMELESS, TIPIN, TLE2, TLE5, TLK1, TM7SF3, TMA16, TMED2, TMEM106C, TMEM107, TMEM116, TMEM117, TMEM131L, TMEM154, TMEM161B, TMEM178A, TMEM181, TMEM209, TMEM237, TMEM243, TMEM245, TMEM33, TMEM64, TMEM68, TMPO, TMT1B, TMTC3, TMX1, TNFAIP6, TNFRSF19, TNPO1, TNPO2, TNPO3, TNRC18, TOMM40, TONSL, TOP2A, TOP3A, TOP6BL, TOPBP1, TP53, TPD52, TPGS2, TPP2, TPR, TPTEP2-CSNK1E, TPX2, TRA2B, TRAF3, TRAP1, TRAPPC9, TRIB2, TRIM13, TRIM24, TRIM26, TRIM28, TRIM36, TRIM37, TRIOBP, TRIR, TRMT11, TRMT9B, TRMU, TRNAU1AP, TRRAP, TSEN15, TSHZ1, TSN, TSPAN5, TSR1, TTC13, TTC28, TTC39C, TTF1, TTF2, TTI1, TTK, TTL, TTLL5, TUBA1B, TUBA1C, TUBB, TUBB6, TUBD1, TUBGCP3, TUBGCP4, TUBGCP5, TWIST1, TXNIP, TYK2, TYMS, TYRO3, TYW5, U2AF2, UACA, UBA2, UBA52, UBE2E3, UBE2I, UBE2J2, UBE2L3, UBE2N, UBE2S, UBE2T, UBE2V2, UBE3C, UBE3D, UBN1, UBTD2, UBTF, UCHL5, UCK2, UFD1, UGGT1, UGGT2, UHRF1, UMPS, UNC50, UNK, UPF1, UQCC2, UQCR10, UQCRFS1, UQCRH, URB2, URI1, USP1, USP10, USP12, USP13, USP14, USP28, USP31, USP37, USP48, USP49, UTP18, UTP4, UTRN, UXS1, VAPB, VAV3, VDAC3, VEZF1, VKORC1L1, VMA21, VPS29, VPS45, VRK1, VRK2, WBP11, WDHD1, WDPCP, WDR5, WDR62, WDR76, WDR90, WEE1, WNK1, WRN, WRNIP1, WSCD1, WWC3, WWOX, XNDC1N, XPO1, XPO4, XRCC1, XRCC2, XRCC3, XRCC4, XRCC5, XRN2, XXYLT1, XYLB, XYLT1, YAE1, YAF2, YAP1, YBX1, YLPM1, YWHAQ, YY1, ZBTB1, ZBTB10, ZBTB44, ZC3H14, ZC3H18, ZC3H4, ZC3H7A, ZCCHC14, ZCCHC8, ZDHHC13, ZDHHC15, ZEB1, ZFP30, ZFP82, ZFPM2, ZGRF1, ZIC1, ZIM2, ZKSCAN5, ZMAT4, ZMYM1, ZMYND8, ZNF100, ZNF107, ZNF124, ZNF134, ZNF136, ZNF141, ZNF180, ZNF236, ZNF253, ZNF26, ZNF260, ZNF266, ZNF273, ZNF331, ZNF347, ZNF354B, ZNF354C, ZNF362, ZNF367, ZNF428, ZNF429, ZNF43, ZNF430, ZNF431, ZNF45, ZNF486, ZNF507, ZNF519, ZNF530, ZNF549, ZNF559-ZNF177, ZNF567, ZNF569, ZNF577, ZNF587, ZNF611, ZNF639, ZNF649, ZNF654, ZNF66, ZNF675, ZNF678, ZNF680, ZNF682, ZNF704, ZNF714, ZNF718, ZNF736, ZNF738, ZNF75A, ZNF765, ZNF770, ZNF782, ZNF785, ZNF789, ZNF800, ZNF804A, ZNF804B, ZNF83, ZNF85, ZNF850, ZNF891, ZNF892, ZNF90, ZNF92, ZNF93, ZRANB3, ZSCAN25, ZSWIM9, ZW10, ZWILCH
Column: mmc2.xlsx-DeGene_list_annot-Gene_ID

Genes (1856): AASDHPPT, AATF, ABCB10, ABCD3, ABHD12, ABHD3, ABI2, ACAD9, ACADM, ACBD6, ACP1, ACSF3, ACTL6A, ACYP1, ADAM22, ADAMTS6, ADCY1, ADCY3, ADD2, ADGRB2, ADGRL1, ADNP, AFF3, AFG2A, AGAP1, AGAP3, AGBL3, AGMO, AGO2, AGPAT3, AGPAT5, AHCTF1, AHI1, AIDA, AKAP11, AKIRIN2, AKR1A1, AKT1, ALDH7A1, ALG6, ALG8, ALKBH5, ALMS1, AMOTL1, AMPH, ANAPC1, ANAPC11, ANAPC7, ANKLE2, ANKRD36, ANKRD36B, ANKRD36C, ANLN, ANP32A, ANP32B, ANP32E, AP1M1, AP2A1, AP3B2, AP3M2, APAF1, APLF, APOLD1, APOO, ARAP3, ARC, ARHGAP11A, ARHGAP11B, ARHGAP20, ARHGAP35, ARHGEF2, ARHGEF28, ARHGEF40, ARID1A, ARID1B, ARID2, ARL4A, ARL6IP1, ARL6IP6, ARMC1, ARPP19, ARSB, ASAP2, ASB18, ASF1B, ASH2L, ASPM, ASPN, ASRGL1, ASXL3, ATAD2, ATAD5, ATF7IP, ATG12, ATG16L2, ATIC, ATL2, ATP5F1D, ATP5MF, ATP6V0A2, ATP6V0E2, ATP6V1F, ATPSCKMT, ATR, ATXN10, AURKB, AUTS2, B3GLCT, BAG5, BARD1, BAZ1A, BAZ1B, BCAT1, BCL11A, BCL7C, BCR, BEST3, BIRC5, BLM, BLMH, BLTP3A, BMAL2, BOD1, BORA, BRAT1, BRCA1, BRCA2, BRCC3, BRD1, BRD4, BRD7, BRD8, BRF1, BRIP1, BRMS1L, BTBD2, BTBD3, BTG3, BUB1, BUB1B, BUB3, BZW1, C16orf95, C18orf54, C1orf159, C1orf35, C21orf58, C2CD3, C2orf69, C3orf38, C3orf70, C5orf22, C5orf24, C5orf34, CACYBP, CAD, CALM1, CALU, CAMK2A, CAMK2B, CAPN15, CARD8, CARHSP1, CARS2, CASP2, CASP8AP2, CAV3, CBFB, CBX1, CBX3, CBX5, CBX6, CCDC102B, CCDC138, CCDC14, CCDC148, CCDC15, CCDC150, CCDC171, CCDC18, CCDC34, CCDC77, CCDC82, CCDC93, CCM2, CCNB1, CCND2, CCNE2, CCNF, CCP110, CCSAP, CCT4, CCT5, CCT6A, CCT8, CD320, CDC23, CDC25B, CDC25C, CDC27, CDC42EP4, CDC45, CDC5L, CDC6, CDC7, CDCA2, CDCA4, CDCA5, CDCA7, CDCA7L, CDCA8, CDIN1, CDK1, CDK10, CDK11B, CDK2AP1, CDK5RAP2, CDK6, CDKAL1, CEBPG, CECR2, CENPC, CENPE, CENPF, CENPH, CENPI, CENPK, CENPM, CENPO, CENPP, CENPQ, CENPU, CEP112, CEP120, CEP128, CEP135, CEP152, CEP162, CEP192, CEP250, CEP295, CEP41, CEP44, CEP57, CEP57L1, CEP70, CEP78, CEP83, CEP89, CEP97, CERS6, CFDP1, CFL1, CGGBP1, CHAF1A, CHAMP1, CHCHD2, CHCHD3, CHCHD6, CHD1, CHD7, CHEK1, CHEK2, CHERP, CHLSN, CHN1, CHST9, CHSY3, CHTF18, CIP2A, CISD2, CIT, CKAP2, CKAP2L, CKAP5, CKB, CLASP1, CLCC1, CLEC2D, CLIP2, CLNS1A, CLOCK, CLPTM1L, CLSPN, CMAS, CMC2, CMPK1, CMTM6, CNIH1, CNIH4, CNOT1, CNOT10, CNOT6, CNOT6L, CNOT9, CNTLN, CNTRL, COA1, COBLL1, COMMD4, CORO1C, COX17, COX19, COX4I1, COX5A, COX6A1, COX6B1, COXFA4, CPAP, CPNE2, CPNE4, CPSF2, CPSF3, CPSF6, CPSF7, CPXM1, CREB5, CRLF3, CSE1L, CSMD1, CSNK1G2, CSTF3, CTCF, CTDSPL2, CTNNAL1, CTPS1, CTPS2, CUL1, CUX1, CWF19L2, CXXC4, CYCS, CYREN, DAP, DAZAP1, DBF4, DBF4B, DBI, DCAF15, DCAF16, DCAF17, DCAF7, DCBLD1, DCLRE1C, DCP2, DCUN1D2, DDB2, DDIAS, DDX1, DDX11, DDX23, DDX39A, DDX42, DDX55, DDX56, DEGS1, DEK, DENND4B, DENR, DEPDC1, DEPDC1B, DERA, DESI2, DFFA, DGCR2, DGCR8, DGKH, DGKZ, DHFR, DHRSX, DHX15, DHX35, DHX9, DIAPH1, DIAPH3, DIP2A, DIPK2A, DIS3L, DISC1, DKC1, DLGAP5, DLST, DNA2, DNAAF5, DNAH14, DNAJA3, DNAJC21, DNAJC8, DNAJC9, DNMT1, DONSON, DOT1L, DPF1, DPP6, DPP9, DPY19L4, DPYSL5, DR1, DRAXIN, DRC8, DROSHA, DSEL, DSN1, DTL, DTNB, DTYMK, DUSP10, DUSP12, DUT, DYNC1LI1, DYNC1LI2, DYNLL2, DYRK1A, DYRK4, DZIP1L, E2F1, E2F3, E2F6, E2F7, EBF4, ECI1, ECM2, ECT2, EED, EEF1B2, EEF1D, EEFSEC, EEIG2, EFCAB7, EFL1, EFNA5, EGFR, EHMT2, EID1, EIF1AX, EIF2AK1, EIF2AK2, EIF2S1, EIF3M, EIF4ENIF1, EIF5B, ELAVL1, ELK4, ELOC, ELOVL2, EMC3, EMC8, EMILIN3, EML1, EML4, EMSY, ENC1, ENOPH1, ENTREP2, EP400, EPB41L2, EPHA4, EPHB2, EPM2A, EPM2AIP1, EPN2, EPS8, ERCC3, ERCC8, ERGIC2, ERH, ERI1, ERI2, ERLIN1, ESCO2, ESPL1, ESR2, ETV1, ETV5, EVC2, EVL, EXO1, EXOC5, EXOC6, EXOG, EXOSC6, EXOSC8, EXOSC9, EYA2, EZH2, F2R, FAF1, FAM111A, FAM111B, FAM120C, FAM149B1, FAM161A, FAM181B, FAM193A, FAM20B, FAM76B, FANCA, FANCB, FANCC, FANCD2, FANCD2OS, FANCI, FANCL, FANCM, FAR1, FAR2, FARP1, FARS2, FARSB, FAT3, FAU, FAXC, FBF1, FBLN7, FBXL5, FBXO17, FBXO22, FBXO34, FBXO4, FBXO43, FBXO5, FCHSD2, FDPS, FHOD3, FIGNL1, FIRRM, FKBP3, FKBP5, FLVCR1, FMNL3, FNBP1L, FNDC3A, FNIP2, FOXK2, FOXM1, FOXRED1, FREM2, FSCN1, FUCA2, FUS, FXR1, FXYD6, FZR1, G2E3, G3BP1, GABPA, GABPB1, GABRE, GALR1, GANAB, GARIN1A, GART, GAS1, GAS2L3, GATAD2A, GATAD2B, GEN1, GFM2, GGA2, GGH, GID8, GIGYF1, GINS1, GINS2, GINS4, GJC1, GLCCI1, GLI2, GLI3, GLMN, GLO1, GLRA2, GLRB, GMCL1, GMDS, GMNN, GMPS, GNA11, GNB4, GNB5, GNG4, GNL1, GORASP2, GPAA1, GPATCH11, GPBP1, GPD2, GPHN, GPR137C, GPR156, GPR176, GPR180, GPSM2, GPX4, GRB10, GRIA3, GRIK2, GRIK3, GRK3, GRM8, GSE1, GSTCD, GSTP1, GTF2A1, GTF2H2, GTF3C3, GTPBP2, GTSE1, GUSB, GVQW3, GXYLT1, H1-10, H1-3, H2AX, H2AZ1, H2AZ2, H3-3A, H4C3, HACD2, HACD3, HACE1, HADH, HAT1, HAUS1, HAUS3, HAUS5, HAUS6, HAUS8, HDAC2, HDAC4, HDGF, HDGFL2, HDGFL3, HDIP1, HELLS, HERC2, HERC5, HHIP, HILPDA, HINT1, HIP1, HIVEP3, HJURP, HLTF, HMGB1, HMGB2, HMGN1, HMGN2, HMGN4, HMGXB4, HNRNPA0, HNRNPA1, HNRNPA2B1, HNRNPA3, HNRNPAB, HNRNPD, HNRNPF, HNRNPH1, HNRNPL, HNRNPLL, HNRNPM, HNRNPR, HNRNPU, HNRNPUL1, HOXD10, HOXD11, HOXD3, HP1BP3, HPF1, HPRT1, HS3ST5, HS6ST2, HSF2, HSP90AA1, HSPA13, HSPA4L, HSPA8, HSPBAP1, HUNK, ICA1L, IER5, IFI27L1, IFI44, IFT122, IFT25, IGF2BP2, IGF2BP3, IGFBP2, IKBIP, ILDR2, ILF2, ILF3, ILKAP, IMMP1L, IMMT, IMPDH1, INCENP, ING3, ING5, INKA2, INSR, INSYN2A, INTS1, INTS12, INTS7, IPO11, IPO5, IPO7, IPO9, IQCB1, IQGAP2, IQGAP3, ITGB1BP1, ITGB3BP, IVNS1ABP, JADE1, JADE3, JPH1, JPT1, JTB, KANK2, KAT6A, KAT7, KATNAL1, KBTBD2, KCMF1, KCNK10, KCNMB3, KCNT2, KCTD13, KDM1A, KDM2B, KHDC1, KHDC4, KHDRBS1, KHSRP, KIAA0586, KIAA1328, KIAA1549, KIAA1549L, KIAA1586, KIF11, KIF14, KIF15, KIF18A, KIF18B, KIF20B, KIF21A, KIF22, KIF23, KIF24, KIF2C, KIF4A, KIF7, KIFC1, KITLG, KLF12, KLHDC4, KLHL22, KLHL23, KLHL4, KLHL42, KLHL8, KMT2B, KMT5A, KMT5C, KNL1, KNOP1, KNSTRN, KNTC1, KPNA2, KPNB1, L2HGDH, LAMA1, LARGE1, LARP1B, LAS1L, LBR, LCLAT1, LCORL, LDLRAD3, LEF1, LETM1, LETMD1, LHFPL4, LIG1, LIN52, LIN54, LIN9, LINC02798, LMBRD2, LMNB1, LMNB2, LMO4, LNPK, LPIN2, LRCH1, LRP5, LRP8, LRR1, LRRC4, LRRC40, LRRC41, LRRC58, LRRC75A, LRRCC1, LSM12, LSM4, LSM5, LSM6, LSM7, LSM8, LYPD6, LYPLA1, MACROD1, MACROH2A1, MAGEF1, MAGI1, MAGI3, MAGOHB, MALSU1, MANEA, MAP2, MAP2K2, MAP3K1, MAP3K20, MAP3K3, MAPK1IP1L, MAPK9, MARCKS, MARCKSL1, MARF1, MARK1, MAST2, MASTL, MAZ, MBD3, MBD4, MBIP, MBNL3, MCC, MCM10, MCM3, MCM4, MCM5, MCM6, MCM7, MCM8, MCM9, MCMBP, MCOLN1, MCPH1, MCUB, MCUR1, MDC1, MDFIC, MDH1, MECOM, MED1, MED12L, MED21, MED24, MED25, MED4, MEIS1, MELK, MEOX2, MESD, METAP1, METRN, METTL15, METTL2A, METTL2B, METTL4, MEX3C, MFSD11, MFSD6, MGAT5B, MGME1, MIB1, MICAL3, MID1, MIER2, MIPEP, MIS18BP1, MKI67, MLEC, MLH1, MLLT6, MMS22L, MNS1, MORC4, MOSMO, MOV10, MPDU1, MPHOSPH9, MRE11, MRPL39, MRPL57, MRPS11, MRPS27, MSANTD2, MSH2, MSH6, MSI2, MT-CO1, MT-CO2, MT-CYB, MT-ND2, MT-ND3, MT-ND4, MT-ND4L, MT-ND5, MTA1, MTBP, MTCL2, MTF2, MTHFD1, MTR, MTRF1L, MTRFR, MXD3, MYBL1, MYBL2, MYH10, MYO19, MYO5C, MZT1, MZT2A, MZT2B, N4BP2, NAA16, NAA38, NAA50, NAALAD2, NAB1, NADK, NAE1, NAGK, NAP1L1, NAP1L4, NAPEPLD, NARS2, NASP, NAV2, NBPF1, NCAM1, NCAPD2, NCAPD3, NCAPG, NCAPG2, NCAPH, NCBP3, NDC1, NDC80, NDE1, NDUFA11, NDUFA13, NDUFAB1, NDUFAF6, NDUFAF8, NDUFB1, NDUFB7, NDUFS3, NDUFS6, NDUFV1, NECTIN3, NEDD1, NEDD4, NEIL3, NELFCD, NELL2, NEMP1, NES, NETO2, NEURL1B, NF2, NFATC2IP, NFATC3, NFIC, NFIX, NFRKB, NFYB, NHLRC2, NHLRC3, NHSL1, NIN, NIPA2, NLGN3, NLGN4Y, NNT, NOM1, NONO, NOP56, NOSTRIN, NOTCH2NLA, NOTCH3, NOX4, NPAT, NPHP4, NPM1, NPNT, NPTXR, NR2C2, NR3C1, NSD2, NSD3, NSL1, NSMCE2, NSUN6, NSUN7, NT5C3A, NUCB2, NUCKS1, NUCLEOLIN, NUDC, NUDCD1, NUDCD2, NUDT21, NUF2, NUFIP1, NUMA1, NUP107, NUP153, NUP155, NUP160, NUP188, NUP205, NUP210, NUP210L, NUP35, NUP37, NUP43, NUP50, NUP54, NUP58, NUP62, NUP85, NUP88, NUP93, NUP98, NVL, OBI1, ODC1, ODF2, OGG1, OGN, OIP5, OLA1, OLIG1, OMD, ORC3, ORC5, ORC6, OSBP2, OSBPL10, OTULIN, OVOL2, OXCT1, OXTR, P4HB, PA2G4, PABIR2, PABIR3, PABPC1L, PABPC4, PACSIN2, PAFAH1B3, PAICS, PAK4, PALM2AKAP2, PARP1, PARP2, PARP4, PARPBP, PAXIP1, PAXX, PBK, PBX3, PCBD2, PCDH10, PCDH17, PCDH19, PCID2, PCLAF, PCMT1, PCNA, PCNT, PDAP1, PDCD5, PDGFD, PDS5A, PDS5B, PDSS2, PELP1, PEX26, PGBD1, PGBD5, PGD, PGP, PGRMC1, PHACTR4, PHAX, PHF10, PHF12, PHF14, PHF19, PHF2, PHF6, PHIP, PHRF1, PHTF1, PHTF2, PI4K2B, PIGK, PIGU, PIGX, PIK3R1, PIK3R4, PILRB, PIN1, PIN4, PIP5K1C, PIR, PITHD1, PITPNB, PKN1, PKP4, PLCL2, PLCXD1, PLEKHA8, PLEKHG2, PLK4, PM20D2, PMFBP1, PMS1, PNKD, PNMA2, PNN, PNRC2, POC5, POFUT1, POGLUT3, POLA1, POLD2, POLD3, POLDIP3, POLE, POLE2, POLG, POLH, POLQ, POLR2D, POMT2, POT1, POU2F1, POU3F2, POU3F3, PPAT, PPHLN1, PPIA, PPIG, PPIH, PPM1D, PPM1E, PPM1G, PPP1R12C, PPP1R8, PPP2R3B, PPP2R3C, PPP2R5C, PPP2R5E, PPP5C, PPP6R3, PRC1, PRCP, PRDM5, PRDX2, PRELID2, PRH1, PRICKLE1, PRIM1, PRIM2, PRIMPOL, PRKACA, PRKCE, PRKCSH, PRKD2, PRKD3, PRKDC, PRMT1, PRPSAP1, PRR11, PRR12, PRR3, PRR5L, PRTFDC1, PSIP1, PSMA7, PSMB1, PSMB5, PSMC1, PSMC3, PSMC5, PSMD1, PSMD14, PSMD2, PSMD8, PSMG3, PSPC1, PTBP1, PTDSS1, PTGES3, PTGFRN, PTGR3, PTK7, PTMA, PTMS, PTN, PTOV1, PTPRN2, PUDP, PUM2, PURB, PUS7, PXYLP1, PYGO1, QSER1, QTMAN, R3HDM1, RAB39A, RAB4A, RABL6, RACGAP1, RAD18, RAD21, RAD23A, RAD51, RAD51AP1, RAD51B, RAD51C, RAD54B, RAD54L, RAI1, RALY, RALYL, RAN, RANBP1, RANBP3, RANBP9, RANGAP1, RAPGEF4, RAPGEF5, RARRES2, RASSF2, RB1, RBBP4, RBBP5, RBBP7, RBBP8, RBFA, RBL1, RBM10, RBM12B, RBM14, RBM15, RBM28, RBM4, RBM8A, RBMX, RBX1, RCBTB2, RCC2, RCOR1, RECQL, REEP3, REV1, REXO5, RFC1, RFC2, RFC3, RFC4, RFC5, RFWD3, RFXAP, RGS22, RHBDD3, RHBDL3, RHEB, RIF1, RIMBP2, RMDN3, RMI1, RNASEH2B, RNASEH2C, RNF121, RNF126, RNF138, RNF144A, RNF168, RNF180, RNF34, RNF4, RNFT2, RNGTT, RNPS1, RPA1, RPA2, RPA3, RPE, RPGRIP1L, RPH3A, RPL13A, RPL14, RPL15, RPL18, RPL18A, RPL21, RPL23A, RPL26, RPL28, RPL36, RPL37A, RPL39, RPL4, RPL8, RPLP0, RPLP2, RPN2, RPRD1B, RPS11, RPS12, RPS13, RPS15, RPS16, RPS19, RPS20, RPS21, RPS23, RPS26, RPS29, RPS3A, RPS5, RPSA, RRM1, RRM2, RRP1B, RRP7A, RSBN1, RSRC1, RTKN2, RTRAF, RTTN, RWDD4, S100PBP, SAAL1, SACS, SAE1, SAFB, SALL1, SALL3, SANBR, SAP130, SART3, SASS6, SAXO6, SCAF1, SCAF4, SCAMP4, SCAPER, SCARA3, SCCPDH, SCG5, SCLT1, SCMH1, SCML2, SDC3, SDHAF3, SDK1, SEC61G, SELENOI, SEMA5A, SEMA6D, SENP1, SEPTIN10, SEPTIN11, SERBP1, SESTD1, SET, SETBP1, SETD3, SETD6, SEZ6L, SF3A2, SF3B2, SF3B3, SFI1, SFXN1, SGCB, SGO1, SGO2, SGTA, SH3KBP1, SHCBP1, SHOX2, SHROOM2, SIMC1, SIN3A, SINHCAF, SIPA1L2, SIPA1L3, SKA2, SKA3, SKP2, SLBP, SLC12A2, SLC16A4, SLC20A1, SLC24A3, SLC25A17, SLC25A3, SLC25A40, SLC30A6, SLC35E3, SLC36A4, SLC39A6, SLC39A9, SLC4A8, SLC5A3, SLC7A1, SLC8A1, SLC9D1, SLF1, SLF2, SMAD2, SMAD5, SMARCA4, SMARCC2, SMARCE1, SMC1A, SMC2, SMC3, SMC4, SMC6, SMCHD1, SMG9, SMIM10L1, SMIM13, SMIM3, SMO, SMOC1, SMPD4, SMYD4, SNRNP200, SNRNP40, SNRPA, SNRPB, SNRPD1, SNRPE, SNRPF, SNRPG, SNX16, SNX24, SNX5, SOBP, SOCS2, SOCS4, SOD1, SORCS1, SOX11, SOX2, SOX4, SP3, SP4, SPATA33, SPATS2, SPC24, SPC25, SPCS3, SPDL1, SPIDR, SPSB4, SPTBN2, SRBD1, SREK1IP1, SRFBP1, SRGAP2, SRGAP2B, SRGAP2C, SRP9, SRPK1, SRPX, SRRT, SRSF1, SRSF10, SRSF12, SRSF2, SRSF3, SRSF4, SRSF7, SRSF9, SS18L1, SS18L2, SSB, SSH2, SSRP1, SSX2IP, ST13, ST3GAL4, ST8SIA5, STAC, STAG1, STAG2, STARD7, STARD9, STIL, STIM2, STK11, STK24, STK35, STK39, STK4, STMN1, STRADA, STRIP2, STRN, STT3A, STT3B, SUB1, SUCLA2, SUGP1, SUGP2, SUMO2, SUN2, SUPT16H, SUZ12, SV2A, SYNC, SYNCRIP, SYNE2, SYPL1, SZRD1, TACC3, TACR1, TADA2A, TAF15, TAF1B, TAF4, TAOK2, TBC1D2B, TBC1D31, TBC1D4, TBCCD1, TBCD, TBL1XR1, TBP, TCEA1, TCERG1, TCF12, TCF19, TCF20, TCF3, TCP1, TDP1, TENM1, TENM3, TENT4A, TEX30, TEX9, TFB1M, TFDP1, TGS1, THAP12, THAP5, THOC1, THOP1, THSD4, THUMPD2, TIAM1, TIAM2, TICRR, TIGD7, TIMELESS, TIPIN, TLE2, TLE5, TLK1, TM7SF3, TMA16, TMED2, TMEM106C, TMEM107, TMEM116, TMEM117, TMEM131L, TMEM154, TMEM161B, TMEM178A, TMEM181, TMEM209, TMEM237, TMEM243, TMEM245, TMEM33, TMEM64, TMEM68, TMPO, TMT1B, TMTC3, TMX1, TNFAIP6, TNFRSF19, TNPO1, TNPO2, TNPO3, TNRC18, TOMM40, TONSL, TOP2A, TOP3A, TOP6BL, TOPBP1, TP53, TPD52, TPGS2, TPP2, TPR, TPTEP2-CSNK1E, TPX2, TRA2B, TRAF3, TRAP1, TRAPPC9, TRIB2, TRIM13, TRIM24, TRIM26, TRIM28, TRIM36, TRIM37, TRIOBP, TRIR, TRMT11, TRMT9B, TRMU, TRNAU1AP, TRRAP, TSEN15, TSHZ1, TSN, TSPAN5, TSR1, TTC13, TTC28, TTC39C, TTF1, TTF2, TTI1, TTK, TTL, TTLL5, TUBA1B, TUBA1C, TUBB, TUBB6, TUBD1, TUBGCP3, TUBGCP4, TUBGCP5, TWIST1, TXNIP, TYK2, TYMS, TYRO3, TYW5, U2AF2, UACA, UBA2, UBA52, UBE2E3, UBE2I, UBE2J2, UBE2L3, UBE2N, UBE2S, UBE2T, UBE2V2, UBE3C, UBE3D, UBN1, UBTD2, UBTF, UCHL5, UCK2, UFD1, UGGT1, UGGT2, UHRF1, UMPS, UNC50, UNK, UPF1, UQCC2, UQCR10, UQCRFS1, UQCRH, URB2, URI1, USP1, USP10, USP12, USP13, USP14, USP28, USP31, USP37, USP48, USP49, UTP18, UTP4, UTRN, UXS1, VAPB, VAV3, VDAC3, VEZF1, VKORC1L1, VMA21, VPS29, VPS45, VRK1, VRK2, WBP11, WDHD1, WDPCP, WDR5, WDR62, WDR76, WDR90, WEE1, WNK1, WRN, WRNIP1, WSCD1, WWC3, WWOX, XPO1, XPO4, XRCC1, XRCC2, XRCC3, XRCC4, XRCC5, XRN2, XXYLT1, XYLB, XYLT1, YAE1, YAF2, YAP1, YBX1, YLPM1, YWHAQ, YY1, ZBTB1, ZBTB10, ZBTB44, ZC3H14, ZC3H18, ZC3H4, ZC3H7A, ZCCHC14, ZCCHC8, ZDHHC13, ZDHHC15, ZEB1, ZFP30, ZFP82, ZFPM2, ZGRF1, ZIC1, ZIM2, ZKSCAN5, ZMAT4, ZMYM1, ZMYND8, ZNF100, ZNF107, ZNF124, ZNF134, ZNF136, ZNF141, ZNF180, ZNF236, ZNF253, ZNF26, ZNF260, ZNF266, ZNF273, ZNF331, ZNF347, ZNF354B, ZNF354C, ZNF362, ZNF367, ZNF428, ZNF429, ZNF43, ZNF430, ZNF431, ZNF45, ZNF486, ZNF507, ZNF519, ZNF530, ZNF549, ZNF559-ZNF177, ZNF567, ZNF569, ZNF577, ZNF587, ZNF611, ZNF639, ZNF649, ZNF654, ZNF66, ZNF675, ZNF678, ZNF680, ZNF682, ZNF704, ZNF714, ZNF718, ZNF736, ZNF738, ZNF75A, ZNF765, ZNF770, ZNF782, ZNF785, ZNF789, ZNF800, ZNF804A, ZNF804B, ZNF83, ZNF85, ZNF850, ZNF891, ZNF90, ZNF92, ZNF93, ZRANB3, ZSCAN25, ZSWIM9, ZW10, ZWILCH
Column: mmc2.xlsx-DeGene_list_annot-Gene_Name

Paper: PMC11021796
